Source: Rummagene, which extracts columns of genes from supplementary tables. Genes are given as human symbols even where the study used another organism, and not in the table's order.

Genes (5): CD14, CD163, CD86, PTPRC, THY1
Column: biomedicines-13-00099.nxml-Table_4-Antigen

Paper: PMC11762477
